Paper: PMC4422560
Source: Rummagene, which extracts columns of genes from supplementary tables. Genes are given as human symbols even where the study used another organism, and not in the table's order.

Column: msb0011-0804-sd10.xlsx-Individual_replicates-Gene_Symbol; msb0011-0804-sd12.xlsx-FLPEP_Cytometry-Gene_Symbol; msb0011-0804-sd11.xlsx-Averaged_Data-Gene_Symbol
Caption: The full set of individual replicate measurements for all parameters are included in Supplementary **Dataset S1**
Genes (198): ABI1, ABL1, ABR, ACTN1, ACTR2, ACTR3, ADCY9, ADORA3, AKAP13, AKT1, AKTIP, ANXA1, ARAF, ARHGAP15, ARHGAP25, ARHGAP26, ARHGAP4, ARHGAP45, ARHGDIB, ARHGEF1, ARHGEF11, ARHGEF16, ARHGEF18, ARHGEF2, ARHGEF40, ARHGEF6, ARHGEF7, ARRB2, BRK1, BTK, CAP1, CDC42, CFL1, CHN2, CSK, CSNK2B, CYFIP1, CYFIP2, DGKD, DGKZ, DIAPH1, DNMBP, DOCK1, DOCK2, DPYSL2, DYSF, ELMO1, EZR, FGR, FLNA, FLOT1, FLOT2, FNBP1, FNBP4, FPR1, FPR2, FPR3, GAB2, GIT1, GIT2, GMIP, GNA12, GNA13, GNA15, GNAI2, GNAI3, GNG5, GPSM3, GRB2, GRK2, GRK5, GRK6, HAX1, HCK, HRAS, INPP5D, IQGAP1, JMY, KIAA0513, KRAS, LCP1, LIMK2, LPXN, LRRK2, LYN, LYPLA2, MACF1, MAP2K1, MAP2K3, MAPK14, MAPK3, MAPKAPK3, MICAL1, MKNK1, MLST8, MPRIP, MSN, MTOR, MYH9, MYL12B, MYLIP, MYLK, MYO1F, MYO9B, NCF4, NCK1, NCKAP1L, NHERF1, NRAS, OPHN1, ORAI1, PAK1, PARD3, PDPK1, PFN1, PIK3C2G, PIK3C3, PIK3CD, PIK3CG, PIK3R1, PIK3R3, PIK3R5, PIK3R6, PIKFYVE, PLA2G6, PLCB2, PLCB3, PLD3, PLEK, PNPLA8, PPP1R11, PPP1R12A, PREX1, PREX2, PRKACA, PRKAR1A, PRKCB, PRKCD, PRKCZ, PRKD2, PTEN, PTPN6, PTPN7, PTPRC, PXN, RAC1, RAC2, RAF1, RALB, RAP1A, RAP1B, RAP1GAP, RAP1GAP2, RAPGEF2, RAPGEF6, RASGRF1, RASGRF2, RASGRP1, RASGRP2, RASSF2, RGL2, RGS12, RGS14, RGS19, RGS2, RHOA, RHOG, RHOQ, RIC8A, RICTOR, RIT1, ROCK1, RPS6KA1, SGK1, SH2B2, SH2D3C, SH3BP1, SH3BP2, SH3PXD2A, SHC1, SIPA1, SOS1, SPTAN1, SRGAP2, SRGAP3, SSH1, SSH2, STIM1, SYK, TLN1, TRIOBP, TXNIP, VASP, VAV1, VCL, WAS, WASF2, ZYX
